Paper: PMC12349957
Source: Rummagene, which extracts columns of genes from supplementary tables. Genes are given as human symbols even where the study used another organism, and not in the table's order.

Column: jiaf290_supplementary_data.pdf-3-Process
Genes (11): IL17RA BID NFE2L2 LAG3 IFNG CD40 CTLA4 HAVCR2 IL7R CD47 NPC2
